Paper: PMC9033835
Gene lists read by software from the paper's tables and supplementary files (Rummagene). Names were converted to human gene symbols, whatever the organism studied; row order is not kept.

Column: 41598_2022_10518_MOESM6_ESM.xlsx-Sheet1-Supplementary_Table_1_Primer_sequences
Caption: gene expression levels calculated as previously described84. Primer sequences are listed in Supplementary Table **1**  Supplementary Table 1
Genes (16): CXCL8, HDAC1, HDAC10, HDAC11, HDAC2, HDAC3, HDAC4, HDAC5, HDAC6, HDAC7, HDAC8, HDAC9, IL6, MMP1, MMP13, NFKBIA
